Source: Rummagene, which extracts columns of genes from supplementary tables. Genes are given as human symbols even where the study used another organism, and not in the table's order.

Genes (646): AAK1 AATF ABCA1 ABCE1 ABCF3 ACBD3 ACLY ACO1 ACOT7 ACP1 ACTA1 ACTR1A ACTR3 ACY1 ADGRL2 ADH5 ADIRF ADK ADRM1 ADSS2 AFAP1 AHCY AHNAK2 AHSA1 AIP AK2 AKR1B1 AKR1B10 AKR1C1 ALDH16A1 ALDH1B1 ALDH7A1 ALDOA ALDOC ANKH ANLN ANP32A ANP32B ANP32E ANPEP ANXA1 ANXA10 ANXA3 ANXA4 ANXA5 ANXA6 ANXA7 AP3B1 APEH APOB APOL2 ARF3 ARF4 ARF5 ARF6 ARFGAP2 ARHGAP1 ARHGAP12 ARHGAP17 ARHGDIA ARHGEF1 ARHGEF2 ARL1 ARL2 ARL8A ARMC6 ARPC1A ARPC2 ARPC3 ARPC4 ARPC5 ARPC5L ARPP19 ATIC ATOX1 ATP1B3 ATP6V1B2 ATXN10 BAG3 BAIAP2 BCAM BCAP29 BLVRA BOLA2 BZW1 BZW2 C16orf96 C4A CA2 CACYBP CALD1 CALU CAMK2D CAP1 CAPG CAPN1 CAPN2 CAPNS1 CARM1 CARS1 CASK CAST CAV1 CAVIN1 CBR1 CC2D1A CCDC6 CCDC88A CCDC93 CCDC9B CCT3 CCT4 CCT7 CCT8 CD44 CD74 CDC37 CDCP1 CDH2 CDK6 CEP170 CES1 CFL1 CFL2 CHCHD5 CHMP4B CHMP5 CHMP6 CHORDC1 CIAO1 CLIC1 CLIC4 CLIP1 CLTB CMPK1 CNBP CNDP2 COL6A1 COPB1 COPB2 COPG2 COPS4 COPS8 CORO1B COTL1 COX7A2 COXFA4 CPNE1 CPOX CRABP2 CRELD2 CRIP1 CRIP2 CRKL CSDE1 CSPG4 CTNNA1 CTPS1 CTSS CTSZ CTTN CUL4B CYCS CYRIB DBI DBNL DBT DCTN1 DCTN2 DCUN1D1 DDRGK1 DDT DERL1 DIAPH1 DIS3 DNAAF5 DNPH1 DOCK9 DPP3 DPYSL2 DPYSL3 DSTN DTD1 DUT DYNC1H1 DYNLRB1 DYNLT3 EEF1A1 EEF1B2 EEF1D EEF2 EFHD2 EHD1 EHD2 EIF1AY EIF3D EIF3G EIF3L EIF4E EIF4G3 EIF4H EIF5A ELMO2 ELOC ELP2 EML2 ENO1 ENO2 ENO3 ERAP1 ERAP2 EREG ESD ETF1 EZR F3 FABP5 FARSB FASN FBLIM1 FBXW11 FEN1 FILIP1L FKBP1A FKBP9 FLNA FLNB FLNC FLOT1 FLT4 FN1 FRAS1 FSCN1 FTH1 G6PD GAPDH GART GCHFR GCLM GDI1 GDI2 GEMIN5 GFPT1 GFUS GIPC1 GIT1 GLO1 GLRX3 GMFB GNAI1 GNL1 GNPDA1 GOT1 GPC1 GPI GRB7 GRHPR GSDMD GSN GSS GTF2F1 H1-5 HAGH HARS1 HAT1 HEBP1 HEXB HINT1 HLA-A HLA-B HMGB1 HMGB2 HMGB3 HMGCR HNRNPK HPCAL1 HPF1 HPS6 HSF1 HSP90AA1 HSPA4 HSPA4L HSPH1 HTATSF1 ICAM1 IFI16 IGBP1 IGF2R IL18 ILK IPO7 IRF2BPL ISG15 ITGA5 ITGA6 ITGB1 ITGB4 ITPA ITPRID2 JCAD KEAP1 KIF21B KIF2C KIF5B KIFBP KPNA6 KRAS KRT15 KRT6A KYAT3 KYNU LAMP1 LANCL1 LDHA LDHB LDLR LGALS1 LGALS3BP LNPEP LPP LRP1 LRP10 LRRC47 LSM4 LTA4H LYN LYPLA2 MAGED2 MAP1B MAT2A MBNL1 MDH1 ME1 MELTF MICALL1 MIF MMP1 MMP14 MORF4L1 MPST MRI1 MRPL10 MRPL22 MRPS23 MRPS26 MSN MT1G MTAP MTF2 MTHFD1 MTHFD1L MYL12A MZT2A NAA15 NAGK NAMPT NANS NAP1L1 NASP NCAPG NDRG1 NDUFA11 NDUFA8 NEDD8 NES NHERF1 NIBAN2 NIT2 NME2 NMT1 NNT NPC2 NRP1 NRP2 NSFL1C NT5E NUCB2 NUDCD1 NUDT5 NXN OLA1 OSBPL8 OTUB1 OXCT1 OXSR1 P3H1 P4HA2 PA2G4 PAFAH1B1 PAFAH1B3 PAICS PALM2AKAP2 PARK7 PAWR PBDC1 PCCA PCMT1 PCNA PDAP1 PDCD6IP PDLIM1 PDLIM5 PDXDC1 PDXP PEA15 PEBP1 PFDN1 PFDN4 PFDN6 PFKP PFN1 PGAM1 PGD PGK1 PGLS PGM1 PGM2 PHGDH PHLDA1 PHPT1 PI4K2A PITPNB PKHD1 PKM PLAA PLEC PLIN3 PLOD2 PNP PPA1 PPAT PPIA PPME1 PPP1CA PPP1R18 PPP1R7 PPP2R2D PPP4C PPP5C PPP6R3 PRDX2 PRDX4 PRDX6 PREP PRKAR1A PRKCA PRPS1 PSMA5 PSMA6 PSMA7 PSMB3 PSMB5 PSMB9 PSMC6 PSMD12 PSMD9 PSME1 PSME3 PSMF1 PSMG2 PSPH PTDSS1 PTGIS PTGR1 PTGR2 PURA PYCARD PYCR3 PYGB QKI QNG1 RAB13 RAB32 RAB3B RAB8B RABGAP1L RAD23B RANBP1 RAP1A RB1CC1 RBBP7 RBM26 RBP1 REXO2 RGS12 RHOA RHOC RNF25 RNH1 RNMT RNPEP ROCK2 RPA2 RPE RPL15 RPL22L1 RPL27 RPL28 RPL29 RPL34 RPL35 RPL37A RPL7A RPL8 RPP30 RPS10 RPS12 RPS13 RPS14 RPS17 RPS25 RPS5 RPSA RTCA S100A11 S100A14 S100A6 SACS SAE1 SAR1B SBDS SBNO1 SCPEP1 SDC1 SDCBP SEC24A SEC24B SEL1L3 SEPHS1 SEPTIN11 SEPTIN9 SERBP1 SERINC1 SERPINB6 SET SFN SH3BGRL SH3BGRL3 SHMT1 SKP1 SLC12A2 SLC20A1 SLC38A1 SLC39A11 SLK SMCHD1 SMS SNX3 SNX5 SOD1 SOD2 SORD SPATS2L SPP1 SRD5A3 SRM SRP19 SSB ST13 STIP1 STMN1 STRAP STRIP1 SULT1A2 SWAP70 TACC1 TAGLN2 TALDO1 TARS1 TBC1D8B TBCA TBCD TFG TGFBI TGM2 THBS1 THOP1 THUMPD1 TIGAR TKT TLN1 TMEM106B TMEM167A TMSB10 TMSB4X TOMM34 TOR1A TP53RK TPD52L2 TPI1 TPM2 TPM4 TPT1 TRABD TRIM25 TRIM33 TRIO TUBA1B TUBA1C TUBB2B TUBB6 TWF2 TXN2 TXNDC12 TXNRD1 UBA1 UBE2I UBE2M UBE2V1 UBE2V2 UBE3A UBFD1 UBTD1 UBXN1 UCHL1 UFD1 UFL1 UROD UTP20 VAMP5 VAT1 VBP1 VCL VIM VPS13A VPS26A VPS29 VPS35L WAPL WDR1 WDR4 WDR45B XIAP XTBD1 YARS1 YWHAB YWHAE YWHAG YWHAQ YWHAZ ZC3H15 ZDHHC23 ZNF106 ZNF326 ZNF428 ZYX
Column: 12885_2015_1855_MOESM4_ESM.xls-Sheet1-Subbannayya_et_al_2015_Macrophage_migration_inhibitory_factor_-_a_therapeutic_target_in_gallbladder_cancer

Genes (382): AAAS AARS2 ABCA13 ABCC3 ACAA1 ACAA2 ACOT1 ACOT13 ACSF2 ADPGK AGMAT AGPAT5 AGPS AGTRAP AKR1C1 AKR1C3 ALDH1A1 ALDH2 ALDH3A1 ALDH3A2 ALDH4A1 ALDH5A1 ALG12 ALG5 ALPG AP1G2 AP1M2 APLP2 APOOL ARL6IP5 ARRB1 ASPM ATAD3A ATP2B4 ATP5F1C ATP9A BAG2 BANF1 BAZ1B BCAS2 BCL2L1 BCS1L BIRC6 BNIP1 BRIX1 BTBD6 C5orf15 CAMSAP3 CANX CCDC86 CCNB1 CCS CD2BP2 CDH1 CDH17 CEACAM6 CEBPZ CENPV CGAS CGB2 CGN CHDH CHLSN CIBAR1 CISD2 CLDN1 CLDN4 CNNM2 CNTNAP5 COA3 COP1 COX15 COX20 COXFA4L3 CPD CRIP1 CS CTNNB1 CTNNBL1 CTNND1 CYB5B CYB5R1 CYBA CYP4F11 DARS2 DBN1 DCTN5 DDAH2 DDX18 DDX27 DDX51 DEK DHCR7 DHRS7 DLAT DLG1 DNAH17 DNAJC1 DPF2 DPP4 DSC2 DSP DTYMK DYNC1LI1 ECH1 ECI1 EEF1A2 EMC3 ENDOD1 EPB41 EPB41L1 EPCAM EPHX1 EPPK1 EPS8 ERBIN ERGIC1 ERO1A ETFB ETV2 EXOSC5 F11R FAF2 FDFT1 FILIP1L FKBP2 FLOT1 FLT4 FMNL2 FREM1 FTL GALE GAR1 GATM GCC2 GFER GFM2 GGTLC2 GLG1 GLS GNAS GOLGA7 GOT2 GPATCH4 GPD2 GRB7 GTF3C1 H1-0 H1-4 H2BC26 H3-3B HACD3 HADHA HDAC7 HDHD3 HIBADH HIGD2A HKDC1 HLTF HNRNPAB HRH2 HSD17B8 HSPB1 HSPD1 HSPE1 HTATIP2 IDH2 IGF2BP1 IGF2BP2 IK ITGA6 ITGAV ITGB6 ITPRID2 JUNB JUP KDELR3 KDM2A KIF21B KIF23 KIFC1 KRT16 KRT17 KRT18 KRT19 KRT36 KRT5 KRT7 KRT8 KRT80 L2HGDH LAD1 LAMA3 LAMB3 LAMC1 LAMC2 LBR LCLAT1 LCN2 LGALS3 LGMN LIMA1 LMNB2 LMO7 LRP10 LRWD1 LSM3 LSR LYAR MAK16 MAN1A1 MBD2 MBOAT7 MDC1 MDH2 MDN1 MGAT4B MGST1 MGST2 MICU1 MMP7 MPRIP MRPL14 MRPL2 MRPL46 MRPS17 MRPS21 MRPS35 MST1R MTARC2 MTCH1 MYADM MYH14 MYO1F NCEH1 NDC1 NEMP1 NFS1 NFXL1 NHSL3 NME4 NOC4L NOP2 NUP205 NUP58 OCIAD2 OXA1L PABPN1 PACS1 PDXK PHF5A PIGS PKMYT1 PKP2 PKP3 PLEC PLSCR1 PMEPA1 PMPCB POLDIP3 POLE POLR2G PPFIBP1 PPHLN1 PPL PPP6R2 PRDX4 PRPF40A PTPMT1 RAB10 RAB3D RAE1 RALB RAP1B RBM47 RDH11 RETREG3 RFC1 RIOX2 RMDN3 RNF39 RPF2 RPL23A RRAS RRAS2 RRP1 RSL1D1 RTN4 S100A14 S100A16 SACK1B SCAMP2 SCO1 SCO2 SCRIB SDHA SDHB SEC11A SEC24D SEC61G SERPINH1 SFXN1 SFXN3 SGPL1 SIN3A SLC25A13 SLC29A1 SLC31A1 SLC3A2 SLC44A1 SLC67A1 SLC7A11 SLC7A5 SMARCA5 SMCHD1 SMIM20 SMPD4 SNRPA SNRPD3 SON SPTBN2 SPTLC1 SPTLC2 SQOR SQSTM1 SRCAP SRSF10 SRSF6 SSR4 SUCLA2 SUGP1 SYNE2 SYS1 SYVN1 TACSTD2 TAF15 TAF5 TAP2 TBC1D25 TECR TEX10 THEM6 TIMM50 TLCD1 TM7SF2 TMED2 TMEM126A TMEM14C TMEM201 TMEM33 TMX1 TMX2 TOMM22 TOMM6 TOP1 TOP2A TOR1AIP1 TRA2B TRAP1 TSC22D4 TSLIG2 TSPAN3 TST TUBA1B TUBB4B TXN TXNRD1 U2SURP UBAC2 UBXN4 UGT1A6 UHRF1 UPP2 VAPB VPS13A VTN VWA7 WDR43 ZC3H11A ZNF512B ZNF683 ZNF787
Column: 12885_2015_1855_MOESM5_ESM.xls-Sheet1-Subbannayya_et_al_2015_Macrophage_migration_inhibitory_factor_-_a_therapeutic_target_in_gallbladder_cancer

Paper: PMC4632274
